Gene lists read by software from the paper's tables and supplementary files (Rummagene). Names were converted to human gene symbols, whatever the organism studied; row order is not kept.

Genes (12): CYP24A1, CYP27B1, CYP2R1, FCER1G, GC, IL13, IL4, IL4R, MS4A2, RXRB, RXRG, VDR
Column: fphar-16-1502755.nxml-TABLE_3-Unnamed_0

Paper: PMC12528179
